Gene lists read by software from the paper's tables and supplementary files (Rummagene). Names were converted to human gene symbols, whatever the organism studied; row order is not kept.

Genes (1727): AADAT, AANAT, AARS1, AARS2, AARSD1, AASDH, AASDHPPT, AASS, ABAT, ABCA12, ABCA2, ABCA7, ABCA8, ABCB9, ABCD1, ABCE1, ABCF1, ABCG1, ABHD4, ABTB1, ACACA, ACACB, ACAD9, ACADL, ACADVL, ACAT1, ACBD3, ACBD4, ACBD5, ACBD6, ACBD7, ACE, ACE2, ACER1, ACER2, ACER3, ACHE, ACLY, ACMSD, ACO1, ACOT1, ACOT11, ACOT12, ACOT2, ACOT4, ACOT6, ACOT7, ACOT8, ACOT9, ACSBG1, ACSBG2, ACSF2, ACSF3, ACSL1, ACSL3, ACSL4, ACSL5, ACSL6, ACSM1, ACSM2A, ACSM2B, ACSM3, ACSM4, ACSM5, ACSM6, ACSS1, ACSS2, ACVR1, ADA, ADAMTS13, ADCYAP1R1, ADI1, ADNP, ADORA1, ADORA2A, ADORA3, ADRA2A, ADRA2B, ADRA2C, ADRB2, AEBP1, AFMID, AGER, AGK, AGMAT, AGO1, AGO2, AGO3, AGO4, AGT, AIMP1, AIMP2, AIRE, AKT1, AKT2, ALDH18A1, ALDH1L2, ALDH2, ALDH4A1, ALDH5A1, ALDH6A1, ALDH7A1, ALKBH1, ALOX12B, ALOXE3, AMD1, AMDHD1, AMDHD2, AMT, ANG, ANPEP, AOC1, AOC2, AOC3, AP2B1, AP2M1, APBA1, APBA2, APBA3, APBB1, APBB2, APBB3, APEH, APH1A, APH1B, APOA1, APOE, APP, AQP9, ARG1, ARG2, ARL6IP1, ARL6IP5, ASAH1, ASAH2, ASAH2B, ASCC2, ASCC3, ASL, ASMT, ASMTL, ASNS, ASPA, ASRGL1, ASS1, ATCAY, ATF4, ATP1A2, ATP1A3, ATP2B4, ATP6AP2, ATP7A, ATXN2, AVP, AVPR1A, AVPR1B, AVPR2, AZIN1, AZIN2, B3GALT1, B3GALT2, B3GALT4, B4GALNT1, B4GALT3, B4GALT4, B4GALT5, B4GALT6, BAAT, BABAM2, BACE1, BACE2, BANK1, BARHL2, BBOX1, BCAT1, BCHE, BCKDHA, BCKDHB, BCKDK, BCL3, BDH2, BDKRB1, BECN1, BHMT, BIN1, BLOC1S6, BOLL, BPHL, BRAP, BTD, BTG2, BZW1, BZW2, C1QA, C1QBP, C2CD2L, C8orf88, CABP1, CACNA1A, CACNA1B, CALCR, CALCRL, CALR, CAPRIN1, CAPRIN2, CARNMT1, CARNS1, CARS1, CARS2, CARTPT, CASC3, CASP3, CAT, CCKAR, CCKBR, CCL5, CCN1, CD14, CD1A, CD1B, CD1C, CD1D, CD1E, CD209, CD28, CD300LF, CD36, CD74, CDC123, CDK5RAP1, CDKAL1, CDO1, CEBPA, CEL, CELF1, CELF4, CEMIP, CERK, CERS1, CERS2, CERS3, CERS4, CERS5, CERS6, CERT1, CHAC1, CHAC2, CHDH, CHGA, CHRNA3, CHRNA4, CHRNA6, CHRNA7, CHRNB2, CIRBP, CLEC4M, CLIC1, CLIC2, CLIC3, CLIC5, CLIP3, CLN3, CLN5, CLN6, CLN8, CLSTN1, CLTA, CLTB, CLTRN, CLU, CMA1, CMAS, CMKLR1, CMKLR2, CNBP, CNOT1, CNOT10, CNOT11, CNOT2, CNOT3, CNOT6, CNOT6L, CNOT7, CNOT8, CNOT9, CNR1, COA3, COL25A1, COLQ, COMT, COPS5, CORIN, CPA3, CPD, CPE, CPEB1, CPEB2, CPEB3, CPEB4, CPM, CPN1, CPQ, CPS1, CPTP, CPXM1, CPXM2, CPZ, CRH, CRHBP, CRHR1, CRHR2, CRIP1, CRYAB, CSDE1, CST3, CTIF, CTNS, CTSG, CTSH, CTSL, CTSZ, CWC27, CXCL12, CYFIP1, CYP1A1, CYP1B1, CYP2C9, CYP4F22, DALRD3, DAO, DAPK1, DAPK3, DARS1, DARS2, DAZ1, DAZ2, DAZ3, DAZ4, DAZL, DBH, DBI, DCP1A, DCP1B, DCP2, DCPS, DCT, DDAH1, DDAH2, DDC, DDO, DDX1, DDX25, DDX3X, DDX6, DEGS1, DEGS2, DENR, DGAT1, DGAT2, DHCR24, DHFR, DHFR2, DHPS, DHX29, DHX33, DHX36, DHX9, DIO1, DIO2, DIP2A, DIS3, DIS3L2, DISP1, DLAT, DLD, DLGAP3, DLST, DMD, DMGDH, DNAJC1, DNAJC24, DNAJC3, DND1, DNPEP, DPEP1, DPH1, DPH2, DPH3, DPH5, DPH6, DPH7, DPP4, DRD1, DRD2, DRD3, DRD4, DRG1, DRG2, DTNBP1, DYRK1A, EARS2, EBI3, ECE1, ECE2, ECI2, EDNRA, EDNRB, EEF1A1, EEF1A2, EEF1B2, EEF1D, EEF1E1, EEF1G, EEF2, EEF2K, EEFSEC, EFL1, EFNA1, EIF1, EIF1AD, EIF1AX, EIF1AY, EIF1B, EIF2A, EIF2AK1, EIF2AK2, EIF2AK3, EIF2AK4, EIF2B1, EIF2B2, EIF2B3, EIF2B4, EIF2B5, EIF2D, EIF2S1, EIF2S2, EIF2S3, EIF2S3B, EIF3A, EIF3B, EIF3C, EIF3CL, EIF3D, EIF3E, EIF3F, EIF3G, EIF3H, EIF3I, EIF3J, EIF3K, EIF3L, EIF3M, EIF4A1, EIF4A2, EIF4A3, EIF4B, EIF4E, EIF4E1B, EIF4E2, EIF4E3, EIF4EBP1, EIF4EBP2, EIF4EBP3, EIF4ENIF1, EIF4G1, EIF4G2, EIF4G3, EIF4H, EIF5, EIF5A, EIF5A2, EIF5AL1, EIF5B, EIF6, ELANE, ELAVL1, ELAVL4, ELOVL1, ELOVL2, ELOVL3, ELOVL4, ELOVL5, ELOVL6, ELOVL7, ENC1, ENPEP, ENPP7, EPAS1, EPDR1, EPHA4, EPHB2, ERAP1, ERAP2, ERBB2, ERO1A, ETF1, ETHE1, ETNK1, EXOSC2, EXOSC3, EXOSC5, EXOSC7, EXOSC8, EXOSC9, FA2H, FAH, FAR1, FAR2, FARS2, FARSA, FARSB, FASN, FASTKD2, FASTKD3, FBXO2, FCGR2B, FCGRT, FFAR3, FGF20, FITM2, FKBP10, FKBP1A, FKBP1B, FKBP2, FKBP3, FKBP4, FKBP5, FKBP6, FKBP7, FMR1, FOLH1, FOLR1, FOLR2, FOLR3, FOXO3, FPGS, FPR2, FTCD, FTCDNL1, FTO, FTSJ1, FURIN, FUT3, FUT5, FUT6, FUT7, FXR1, FXR2, FZD4, FZD5, FZD6, G6PD, GABBR1, GAD1, GAD2, GAL3ST1, GALC, GALR1, GALR2, GALR3, GAMT, GAPDH, GARS1, GATA3, GATB, GATC, GATM, GBA1, GBA2, GBA3, GCDH, GCGR, GCH1, GCLC, GCLM, GCN1, GCSH, GDA, GDAP1, GDAP1L1, GDE1, GDNF, GDPD1, GDPD3, GEMIN5, GFAP, GFM1, GFM2, GGA3, GGT1, GGT5, GGT6, GGT7, GGTA1, GGTLC1, GGTLC2, GGTLC3, GHR, GHRHR, GHSR, GIGYF2, GIPC1, GIPR, GJA1, GLA, GLDC, GLE1, GLO1, GLP1R, GLP2R, GLRX2, GLS2, GLTP, GLTPD2, GLUD1, GLUD2, GLYAT, GM2A, GNE, GNMT, GNPDA1, GNPDA2, GNRHR, GOT1, GOT2, GPAM, GPAT4, GPR149, GPR150, GPR22, GPR37, GPR37L1, GPX1, GPX4, GRB7, GRIA1, GRIA2, GRIA3, GRIA4, GRIN1, GRIN2A, GRIN2B, GRK2, GRM1, GRM2, GRM5, GRM7, GRPR, GSAP, GSK3A, GSPT1, GSPT2, GSR, GSS, GSTA1, GSTA2, GSTA3, GSTA4, GSTA5, GSTK1, GSTM1, GSTM2, GSTM3, GSTM4, GSTM5, GSTO1, GSTO2, GSTP1, GSTT1, GSTT2, GSTT2B, GSTT4, GSTZ1, GTPBP1, GTPBP2, GUCY2C, GUF1, GZMB, HAAO, HABP4, HACD1, HACD2, HADHA, HAGH, HAL, HAND2, HAP1, HARS1, HARS2, HBS1L, HCRTR1, HCRTR2, HDAC10, HDAC6, HDC, HEXA, HEXB, HFE, HGD, HLA-A, HLA-B, HLA-C, HLA-DPA1, HLA-DPB1, HLA-DQA1, HLA-DQB1, HLA-DRA, HLA-DRB1, HLA-DRB3, HLA-DRB5, HLA-E, HLA-F, HLA-G, HLCS, HM13, HMGCS1, HMGCS2, HNMT, HNRNPD, HNRNPU, HPD, HPGDS, HPRT1, HRH3, HSD17B12, HSD17B4, HSP90AB1, HSPB1, HSPG2, HTD2, HTR1A, HTR1B, HTR2A, HTRA2, HYDIN, IAPP, IARS1, IARS2, IDE, IDH1, IDO1, IDO2, IFNG, IFNGR1, IGF1, IGF1R, IGF2BP1, IGF2BP2, IGF2BP3, IGFBP5, IGHMBP2, IL4I1, IL6, ILF3, IMPACT, INHBA, INMT, INPP5E, INS, INSM1, INSR, IPO4, IPO5, IREB2, ITGA2, ITGAM, ITGB1, ITGB2, ITGB8, ITM2A, ITM2B, ITM2C, IZUMO1R, JMJD4, KARS1, KBTBD8, KCNA2, KCNB1, KCNIP2, KCNJ10, KDELR1, KDELR2, KDELR3, KHDRBS1, KHSRP, KIR3DL1, KL, KLHL25, KMO, KPNA1, KPNA2, KPNA3, KPNA4, KPNA5, KPNA6, KPNA7, KPNB1, KRT17, KYAT1, KYNU, LANCL1, LAPTM4B, LARP1, LARP1B, LARP4, LARP4B, LARP6, LARS1, LARS2, LBP, LDLR, LDLRAD3, LDLRAP1, LEP, LEPR, LILRB1, LILRB2, LILRB3, LIN28A, LLGL2, LNPEP, LOC102724197, LRP1, LRP8, LRPAP1, LRPPRC, LRRC47, LRRC8A, LRRC8C, LRRC8D, LRRC8E, LRRTM3, LRTOMT, LSM1, LSM14A, LSM14B, LTA4H, LTN1, LTO1, LVRN, LY6E, MAG, MAGOH, MALSU1, MAML1, MAOA, MAOB, MAP1LC3B, MAPK8IP2, MAPKAPK5, MARCO, MARS1, MARS2, MAS1, MAT1A, MAT2B, MBOAT4, MC3R, MC4R, MCCC1, MCCC2, MCEE, MCHR1, MCTS1, MECP2, METAP1, METTL14, METTL16, METTL17, METTL18, METTL3, METTL5, MEX3D, MFSD12, MGAT3, MGST2, MIF4GD, MIPEP, MKNK1, MKNK2, MLH1, MLYCD, MMACHC, MME, MOV10, MOXD1, MPC2, MPV17L2, MRGPRX2, MRPL10, MRPL11, MRPL13, MRPL16, MRPL18, MRPL2, MRPL23, MRPL24, MRPL27, MRPL28, MRPL3, MRPL32, MRPL34, MRPL35, MRPL36, MRPL37, MRPL41, MRPL42, MRPL43, MRPL44, MRPL47, MRPL51, MRPL52, MRPL55, MRPL57, MRPL58, MRPL9, MRPS11, MRPS12, MRPS14, MRPS15, MRPS16, MRPS17, MRPS18A, MRPS18B, MRPS18C, MRPS2, MRPS21, MRPS24, MRPS27, MRPS28, MRPS33, MRPS34, MRPS5, MRPS6, MRPS7, MRRF, MSR1, MSRA, MTFMT, MTG1, MTG2, MTHFD2, MTHFD2L, MTHFR, MTHFS, MTIF2, MTIF3, MTOR, MTPN, MTRES1, MTRF1, MTRF1L, MTRFR, MTRR, MVD, MVK, MYC, NAA80, NAAA, NAALADL1, NAGA, NAGK, NAGS, NANOS1, NANOS2, NANOS3, NANP, NAPEPLD, NARS1, NARS2, NAT10, NAT8, NCBP1, NCBP2, NCK1, NCK2, NCSTN, NDUFA7, NEMF, NEU1, NEU2, NEU3, NEU4, NEURL1, NF1, NFATC1, NFE2L2, NFKBIA, NFS1, NGDN, NGFR, NGRN, NHERF1, NIBAN1, NIT1, NKTR, NLGN1, NLN, NLRP6, NMUR1, NMUR2, NNMT, NOA1, NOCT, NOD2, NOLC1, NPAP1, NPBWR1, NPBWR2, NPEPPS, NPFFR1, NPFFR2, NPL, NPM1, NPR1, NPR2, NPR3, NPY, NPY4R2, NPY5R, NQO2, NR1H4, NR4A2, NSMAF, NSUN3, NSUN5, NT5C, NT5C1A, NT5C2, NT5C3B, NTRK2, NTSR1, NUCLEOLIN, NUDT19, NUDT7, NUDT8, NUP153, NUP214, NUP58, NUP98, OAZ1, OAZ2, OAZ3, OCA2, ODC1, OGDH, OGFOD1, OMP, OPLAH, OPRD1, OPRK1, OPRL1, OPRM1, ORMDL1, ORMDL2, ORMDL3, OSBP, OTC, OTUB2, OXSM, OXT, OXTR, P2RX1, P2RX7, P2RY1, P4HB, PA2G4, PABPC1, PABPC4, PADI6, PAH, PAIP1, PAIP2, PAIP2B, PAM, PAN2, PAN3, PANK1, PANK2, PANK3, PAOX, PARK7, PARL, PARN, PARS2, PASK, PATL1, PATL2, PC, PCCA, PCIF1, PCSK1, PCSK1N, PCSK2, PCSK4, PCSK5, PCSK6, PCSK7, PDE12, PDE1B, PDF, PDHA1, PDHA2, PDHB, PDHX, PDK1, PDK2, PDK3, PDK4, PDPN, PELO, PEMT, PEPD, PER1, PER2, PEX19, PEX5, PEX5L, PEX7, PFDN1, PFDN2, PFDN4, PFDN5, PFDN6, PGAM1, PGLYRP2, PGRMC1, PHB2, PICALM, PIK3R1, PIN1, PINK1, PIPOX, PITPNA, PIWIL1, PIWIL2, PIWIL3, PIWIL4, PKM, PKP3, PLA2G15, PLA2G4A, PLA2G4E, PLA2G6, PLA2G7, PLAAT1, PLAAT2, PLAAT3, PLAAT4, PLAAT5, PLD1, PLEKHA3, PLEKHA8, PLEKHN1, PLOD1, PLPP1, PLPP2, PLPP3, PLTP, PLXNB2, PM20D1, PM20D2, PMVK, PNKD, PNLDC1, PNMT, PNP, PNPLA1, PNPLA3, PNPT1, POLDIP3, POLR2D, POLR2G, POM121, POM121C, POM121L12, POM121L2, PPARG, PPCS, PPIA, PPIAL4A, PPIAL4C, PPIAL4D, PPIAL4E, PPIAL4F, PPIAL4G, PPIAL4H, PPIB, PPIC, PPID, PPIE, PPIF, PPIG, PPIH, PPIL1, PPIL2, PPIL6, PPP1CA, PPP1R15A, PPP1R15B, PPP2CA, PPP2R1A, PPP3CA, PPP3R1, PPT1, PPT2, PPWD1, PRAF2, PRG3, PRKAA1, PRKCD, PRKDC, PRKN, PRLR, PRNP, PRR16, PSAP, PSEN1, PSEN2, PSENEN, PSTK, PTAFR, PTCD3, PTGDR2, PTGES, PTGES2, PTH1R, PTH2R, PTK2B, PTS, PUM1, PUM2, PUM3, PURA, PUS7, PYCR1, PYM1, QARS1, QDPR, QKI, QRSL1, RAB3A, RAB3B, RAB3GAP1, RACK1, RAMP1, RAMP2, RAMP3, RANBP2, RANBP6, RARA, RARS1, RARS2, RBM24, RBM3, RBM4, RBM4B, RBM8A, RC3H1, RC3H2, RCC1L, RELA, REN, RENBP, RGS2, RGS4, RHCG, RHOA, RIDA, RMND1, RNF139, RNF180, ROCK1, ROCK2, RPL10, RPL10A, RPL10L, RPL11, RPL12, RPL13, RPL13A, RPL14, RPL15, RPL17, RPL18, RPL18A, RPL19, RPL21, RPL22, RPL22L1, RPL23, RPL23A, RPL24, RPL26, RPL26L1, RPL27, RPL27A, RPL28, RPL29, RPL3, RPL30, RPL31, RPL32, RPL34, RPL35, RPL35A, RPL36, RPL36A, RPL36AL, RPL37, RPL37A, RPL38, RPL39, RPL39L, RPL3L, RPL4, RPL41, RPL5, RPL6, RPL7, RPL7A, RPL8, RPL9, RPLP0, RPLP1, RPLP2, RPS10, RPS11, RPS12, RPS13, RPS14, RPS15, RPS15A, RPS16, RPS17, RPS18, RPS19, RPS2, RPS20, RPS21, RPS23, RPS24, RPS25, RPS26, RPS27, RPS27A, RPS27L, RPS28, RPS29, RPS3, RPS3A, RPS4X, RPS4Y1, RPS4Y2, RPS5, RPS6, RPS6KA1, RPS6KA3, RPS6KB1, RPS6KB2, RPS7, RPS8, RPS9, RPSA, RPUSD3, RPUSD4, RRBP1, RSL24D1, RTL4, RTN1, RTN2, RTN3, RTN4, RTN4R, RWDD1, RXRA, RYR2, SAMD4A, SAMD4B, SAMD8, SARNP, SARS1, SARS2, SAT1, SAT2, SCARB1, SCG5, SCLY, SCP2, SCTR, SDS, SEC11A, SEC11C, SEC61A1, SEC61A2, SECISBP2, SECISBP2L, SELENOT, SEPSECS, SERINC3, SERINC5, SERP1, SESN2, SFXN1, SFXN2, SFXN3, SFXN4, SFXN5, SGMS1, SGMS2, SGPL1, SH3BP4, SHFL, SHMT1, SHMT2, SIRT3, SIRT4, SLBP, SLC12A2, SLC15A4, SLC16A10, SLC16A2, SLC17A5, SLC17A6, SLC17A7, SLC17A8, SLC18A1, SLC18A2, SLC19A1, SLC1A1, SLC1A2, SLC1A3, SLC1A4, SLC1A5, SLC1A6, SLC1A7, SLC22A16, SLC22A2, SLC22A3, SLC22A4, SLC25A1, SLC25A12, SLC25A13, SLC25A15, SLC25A18, SLC25A2, SLC25A22, SLC25A29, SLC25A32, SLC25A38, SLC25A44, SLC25A45, SLC25A47, SLC25A48, SLC29A4, SLC2A13, SLC30A5, SLC30A6, SLC30A8, SLC32A1, SLC36A1, SLC36A2, SLC36A3, SLC36A4, SLC38A1, SLC38A10, SLC38A11, SLC38A2, SLC38A3, SLC38A4, SLC38A5, SLC38A6, SLC38A7, SLC38A8, SLC38A9, SLC3A1, SLC3A2, SLC40A1, SLC43A1, SLC43A2, SLC44A1, SLC46A1, SLC47A1, SLC5A7, SLC66A1, SLC6A1, SLC6A11, SLC6A12, SLC6A13, SLC6A14, SLC6A15, SLC6A17, SLC6A18, SLC6A19, SLC6A20, SLC6A3, SLC6A5, SLC6A6, SLC6A7, SLC6A9, SLC7A1, SLC7A10, SLC7A11, SLC7A13, SLC7A14, SLC7A2, SLC7A3, SLC7A4, SLC7A5, SLC7A6, SLC7A7, SLC7A8, SLC7A9, SMOX, SMPD1, SMPD2, SMPD3, SMPD4, SMPDL3A, SMPDL3B, SMS, SNCA, SNCAIP, SNCB, SNCG, SOAT1, SOAT2, SOD1, SOD2, SORL1, SOX4, SP1, SPCS1, SPCS2, SPCS3, SPHK1, SPHK2, SPON1, SPPL3, SPTLC1, SPTLC2, SPTLC3, SPTSSA, SPTSSB, SRBD1, SRD5A1, SRD5A2, SRM, SRP14, SRP54, SRP68, SRP9, SSTR1, SSTR2, SSTR3, SSTR4, SSTR5, ST3GAL1, ST3GAL2, ST3GAL3, ST3GAL5, ST6GAL1, ST6GALNAC3, ST6GALNAC4, ST6GALNAC5, ST6GALNAC6, ST8SIA2, ST8SIA3, ST8SIA4, ST8SIA6, STAT3, STX1A, STXBP1, SUCLA2, SUCLG2, SULT1A1, SULT1A2, SULT1A3, SULT1A4, SULT1B1, SULT1C2, SV2A, SYNCRIP, SYT1, SYT10, SYT11, SYT12, SYT13, SYT15, SYT17, SYT2, SYT3, SYT4, SYT5, SYT6, SYT7, SYT8, SYT9, TACO1, TACR2, TACR3, TAF1, TAP1, TAP2, TAPBP, TARBP2, TARDBP, TARS1, TARS2, TARS3, TCOF1, TDO2, TECR, TENT4A, TENT4B, TENT5B, TGFB2, TH, THBS1, THEM5, THOP1, TIA1, TIGAR, TIMM22, TLCD3B, TLR1, TLR2, TLR4, TLR6, TM2D1, TM9SF2, TMED10, TMED2, TMEM158, TNF, TNIP1, TNPO1, TNPO2, TNRC6A, TNRC6B, TNRC6C, TOB1, TOMM20, TOMM20L, TOMM40L, TOMM70, TOR1A, TP53, TPP1, TPR, TRAP1, TREM2, TRH, TRHDE, TRIM71, TRIP4, TRMT10C, TRNAU1AP, TRPC4, TRPV1, TRUB2, TSC1, TSFM, TSPO2, TUFM, TUT4, TUT7, TYMS, TYR, UBA52, UCN, UGCG, UGT8, UHMK1, UNK, UPF1, UPF3A, UPF3B, UQCC2, URAD, UROC1, UROS, USP16, VAPA, VARS1, VARS2, VBP1, VCAM1, VDAC1, VDAC2, VIM, VIP, VIPR1, VIPR2, VNN1, VNN2, VPS35, WARS1, WARS2, XDH, XK, XPNPEP1, XRN1, YARS1, YARS2, YBX1, YBX2, YBX3, YIPF5, YOD1, YTHDF1, YTHDF2, YTHDF3, ZAR1, ZAR1L, ZC3H12A, ZC3H12D, ZC3H15, ZCCHC13, ZCCHC4, ZFP36, ZFP36L1, ZFP36L2, ZNF385A, ZNF540, ZNF598, ZNF706
Column: CNR2-7-e2131-s001.docx-0-Genes

Paper: PMC11264112
